Paper: PMC7904118
Source: Rummagene, which extracts columns of genes from supplementary tables. Genes are given as human symbols even where the study used another organism, and not in the table's order.

Column: vrf-11-377.nxml--Unnamed_0
Caption: BAX, BCL2, P53, and BAD genes were designed using the Primer-BLAST tool in NCBI (**Table 1**)  Primer sequenceBCL2P53BADBAXGAPDH
Genes (5): BAD BAX BCL2 GAPDH TP53
